Source: Rummagene, which extracts columns of genes from supplementary tables. Genes are given as human symbols even where the study used another organism, and not in the table's order.

Genes (12): MT-ND1, MT-ND4, MT-CO3, MT-ATP6, MT-ND5, MT-CO2, MT-ATP8, MT-ND3, MT-CO1, MT-ND4L, MT-ND2, MT-ND6
Column: pone.0313448.s011.xlsx-dNdS_Boxplot-S11_Table_The_data_of_dN_dS_and_dN_dS_Boxplot

Paper: PMC11537409
